Source: Rummagene, which extracts columns of genes from supplementary tables. Genes are given as human symbols even where the study used another organism, and not in the table's order.

Genes (9): H2AC8, H2AZ1, KRT10, MXRA7, PIGQ, RBM39, TARBP2, TBC1D31, TRIM37
Column: 42003_2023_5676_MOESM4_ESM.xlsx-Fig_2h_and_2i-Unnamed_97
Caption: Numerical source data for all charts and graphs can be found in Supplementary Data **1**  Supplementary data 1

Genes (9): EHBP1, FABP5, HOXC10, IGF1R, MKRN1, MYBL2, NCKAP1L, TPRKB, UBQLN4
Column: 42003_2023_5676_MOESM4_ESM.xlsx-Fig_2h_and_2i-Unnamed_98
Caption: Numerical source data for all charts and graphs can be found in Supplementary Data **1**  Supplementary data 1

Genes (9): CIAO2A, CLK2, IMP4, MRE11, PPP1R21, RELB, SHC2, TERF1, WRAP73
Column: 42003_2023_5676_MOESM4_ESM.xlsx-Fig_2h_and_2i-Unnamed_99
Caption: Numerical source data for all charts and graphs can be found in Supplementary Data **1**  Supplementary data 1

Genes (9): H2AC20, HMGB3, MYCN, NARS2, SPICE1, SPTLC1, TARBP2, TEPSIN, TMEM147
Column: 42003_2023_5676_MOESM4_ESM.xlsx-Fig_2h_and_2i-Unnamed_100
Caption: Numerical source data for all charts and graphs can be found in Supplementary Data **1**  Supplementary data 1

Genes (9): DDX28, DNLZ, H2AC8, IGF1R, ISL1, JAZF1, MAP2K2, SCLT1, SDHAF2
Column: 42003_2023_5676_MOESM4_ESM.xlsx-Fig_2h_and_2i-Unnamed_101
Caption: Numerical source data for all charts and graphs can be found in Supplementary Data **1**  Supplementary data 1

Genes (9): GATB, GTF3C4, H2AZ1, IL33R, RAC3, SOX7, STAT5A, TBC1D31, WRAP73
Column: 42003_2023_5676_MOESM4_ESM.xlsx-Fig_2h_and_2i-Unnamed_102
Caption: Numerical source data for all charts and graphs can be found in Supplementary Data **1**  Supplementary data 1

Genes (9): CASP2, CCDC77, FABP5, HOXC10, LLPH, MYCN, NCKAP1L, TMEM230, TOR2A
Column: 42003_2023_5676_MOESM4_ESM.xlsx-Fig_2h_and_2i-Unnamed_103
Caption: Numerical source data for all charts and graphs can be found in Supplementary Data **1**  Supplementary data 1

Genes (9): CIAO2A, DRC2, HNRNPR, MRE11, NXT1, PPP1R21, PTMA, SCLT1, SKIC8
Column: 42003_2023_5676_MOESM4_ESM.xlsx-Fig_2h_and_2i-Unnamed_104
Caption: Numerical source data for all charts and graphs can be found in Supplementary Data **1**  Supplementary data 1

Genes (9): H2AC20, KRT10, RTTN, SFTPC, SLC25A26, SPICE1, TBC1D31, TEPSIN, UPF3A
Column: 42003_2023_5676_MOESM4_ESM.xlsx-Fig_2h_and_2i-Unnamed_105
Caption: Numerical source data for all charts and graphs can be found in Supplementary Data **1**  Supplementary data 1

Genes (9): CEP20, DDX28, H2AC8, MXRA7, NCKAP1L, RBBP6, SDHAF2, SDHD, TPRKB
Column: 42003_2023_5676_MOESM4_ESM.xlsx-Fig_2h_and_2i-Unnamed_106
Caption: Numerical source data for all charts and graphs can be found in Supplementary Data **1**  Supplementary data 1

Genes (9): ISCA1, MTUS1, PPP1R21, RAC3, SOX11, SOX7, STAT5A, TERF1, UBQLN4
Column: 42003_2023_5676_MOESM4_ESM.xlsx-Fig_2h_and_2i-Unnamed_107
Caption: Numerical source data for all charts and graphs can be found in Supplementary Data **1**  Supplementary data 1

Genes (9): CASP2, CEP68, CLK2, HOXC10, NARS2, PENK, SPICE1, TMEM230, TRIM37
Column: 42003_2023_5676_MOESM4_ESM.xlsx-Fig_2h_and_2i-Unnamed_108
Caption: Numerical source data for all charts and graphs can be found in Supplementary Data **1**  Supplementary data 1

Genes (9): DRC2, EHBP1, HMGB3, JAZF1, MRE11, MYT1, PTMA, SDHAF2, ZNF425
Column: 42003_2023_5676_MOESM4_ESM.xlsx-Fig_2h_and_2i-Unnamed_109
Caption: Numerical source data for all charts and graphs can be found in Supplementary Data **1**  Supplementary data 1

Genes (9): DNLZ, H2AC20, H2AZ1, NID1, PRSS55, SDC1, SFTPC, SOX7, TPM4
Column: 42003_2023_5676_MOESM4_ESM.xlsx-Fig_2h_and_2i-Unnamed_110
Caption: Numerical source data for all charts and graphs can be found in Supplementary Data **1**  Supplementary data 1

Genes (9): C2CD3, CASP2, DDX28, FABP5, GTF3C4, GTPBP8, RBBP6, SHC2, SLC25A26
Column: 42003_2023_5676_MOESM4_ESM.xlsx-Fig_2h_and_2i-Unnamed_111
Caption: Numerical source data for all charts and graphs can be found in Supplementary Data **1**  Supplementary data 1

Genes (9): CIAO2A, DRC2, METTL14, MXRA7, SOX11, STAT5A, TARBP2, TOR2A, TUBA1B
Column: 42003_2023_5676_MOESM4_ESM.xlsx-Fig_2h_and_2i-Unnamed_112
Caption: Numerical source data for all charts and graphs can be found in Supplementary Data **1**  Supplementary data 1

Genes (9): ATP5MC1, IGF1R, PEF1, PENK, SFTPC, TEPSIN, TMEM230, UBQLN4, UNC119
Column: 42003_2023_5676_MOESM4_ESM.xlsx-Fig_2h_and_2i-Unnamed_113
Caption: Numerical source data for all charts and graphs can be found in Supplementary Data **1**  Supplementary data 1

Genes (9): CBX1, CLK2, H2AC8, HNRNPR, MYT1, PIDD1, PTMA, RBBP6, WRAP73
Column: 42003_2023_5676_MOESM4_ESM.xlsx-Fig_2h_and_2i-Unnamed_114
Caption: Numerical source data for all charts and graphs can be found in Supplementary Data **1**  Supplementary data 1

Genes (9): CRMP1, HMGB3, MYCN, PRSS55, RAC3, TPM4, TUBB, UPF3A, UTP14A
Column: 42003_2023_5676_MOESM4_ESM.xlsx-Fig_2h_and_2i-Unnamed_115
Caption: Numerical source data for all charts and graphs can be found in Supplementary Data **1**  Supplementary data 1

Genes (9): C2CD3, CEP97, DNLZ, HOXC10, SCLT1, SDHD, SLC25A26, SOX11, TIMM9
Column: 42003_2023_5676_MOESM4_ESM.xlsx-Fig_2h_and_2i-Unnamed_116
Caption: Numerical source data for all charts and graphs can be found in Supplementary Data **1**  Supplementary data 1

Genes (9): AK4, GTF3C4, ISCA1, KLHL11, MXRA7, OFD1, PENK, TBC1D31, TUBA1B
Column: 42003_2023_5676_MOESM4_ESM.xlsx-Fig_2h_and_2i-Unnamed_117
Caption: Numerical source data for all charts and graphs can be found in Supplementary Data **1**  Supplementary data 1

Genes (9): CEP68, CHCHD2, MRE11, NCKAP1L, PIWIL2, SEMA6D, TOR2A, UBQLN4, UNC119
Column: 42003_2023_5676_MOESM4_ESM.xlsx-Fig_2h_and_2i-Unnamed_118
Caption: Numerical source data for all charts and graphs can be found in Supplementary Data **1**  Supplementary data 1

Genes (9): CLK2, ENTPD4, H2AC20, MYT1, PEF1, PIDD1, PPP1R21, YWHAZ, ZNF425
Column: 42003_2023_5676_MOESM4_ESM.xlsx-Fig_2h_and_2i-Unnamed_119
Caption: Numerical source data for all charts and graphs can be found in Supplementary Data **1**  Supplementary data 1

Genes (9): DDX28, HMGB3, HNRNPR, NGDN, PRSS55, QSOX2, SDC1, SPICE1, TUBB
Column: 42003_2023_5676_MOESM4_ESM.xlsx-Fig_2h_and_2i-Unnamed_120
Caption: Numerical source data for all charts and graphs can be found in Supplementary Data **1**  Supplementary data 1

Genes (9): C2CD3, CEP97, CRIPTO, DNLZ, HAND2, PSME1, PYM1, STAT5A, UPF3A
Column: 42003_2023_5676_MOESM4_ESM.xlsx-Fig_2h_and_2i-Unnamed_121
Caption: Numerical source data for all charts and graphs can be found in Supplementary Data **1**  Supplementary data 1

Genes (9): GTF3C4, GTPBP8, HMGA1, OFD1, PCNT, SDHAF2, SDHD, TMEM230, TUBA1B
Column: 42003_2023_5676_MOESM4_ESM.xlsx-Fig_2h_and_2i-Unnamed_122
Caption: Numerical source data for all charts and graphs can be found in Supplementary Data **1**  Supplementary data 1

Genes (9): CEP43, ISCA1, LARS2, METTL14, PIWIL2, PTMA, SOX7, TOR2A, UNC119
Column: 42003_2023_5676_MOESM4_ESM.xlsx-Fig_2h_and_2i-Unnamed_123
Caption: Numerical source data for all charts and graphs can be found in Supplementary Data **1**  Supplementary data 1

Genes (9): CASP2, CEP68, EBF3, ENTPD4, MUC20, NME2, PEF1, PIDD1, TPM4
Column: 42003_2023_5676_MOESM4_ESM.xlsx-Fig_2h_and_2i-Unnamed_124
Caption: Numerical source data for all charts and graphs can be found in Supplementary Data **1**  Supplementary data 1

Genes (9): ATP5MC1, DRC2, FBLIM1, HNRNPR, QSOX2, SARDH, SLC25A26, TUBB, ZNF425
Column: 42003_2023_5676_MOESM4_ESM.xlsx-Fig_2h_and_2i-Unnamed_125
Caption: Numerical source data for all charts and graphs can be found in Supplementary Data **1**  Supplementary data 1

Genes (9): CBX1, CEP97, HAND2, MRPL47, MXRA7, RALGDS, SFTPC, SPEF1, UPF3A
Column: 42003_2023_5676_MOESM4_ESM.xlsx-Fig_2h_and_2i-Unnamed_126
Caption: Numerical source data for all charts and graphs can be found in Supplementary Data **1**  Supplementary data 1

Genes (9): DPPA2, OFD1, PCNT, RBBP6, SDC1, SDHD, UBQLN4, UGT1A4, UTP14A
Column: 42003_2023_5676_MOESM4_ESM.xlsx-Fig_2h_and_2i-Unnamed_127
Caption: Numerical source data for all charts and graphs can be found in Supplementary Data **1**  Supplementary data 1

Genes (9): ATP6V1G1, CEP43, CLK2, CRMP1, GTPBP8, ISCA1, LYRM4, PIWIL2, TIMM9
Column: 42003_2023_5676_MOESM4_ESM.xlsx-Fig_2h_and_2i-Unnamed_128
Caption: Numerical source data for all charts and graphs can be found in Supplementary Data **1**  Supplementary data 1

Genes (9): AK4, CEP68, EBF3, ENTPD4, GLMN, METTL14, SLC25A10, SOX11, UGGT2
Column: 42003_2023_5676_MOESM4_ESM.xlsx-Fig_2h_and_2i-Unnamed_129
Caption: Numerical source data for all charts and graphs can be found in Supplementary Data **1**  Supplementary data 1

Genes (9): CHCHD2, HMGB3, KIF24, NME2, PENK, QSOX2, SARDH, TWF1, ZNF425
Column: 42003_2023_5676_MOESM4_ESM.xlsx-Fig_2h_and_2i-Unnamed_130
Caption: Numerical source data for all charts and graphs can be found in Supplementary Data **1**  Supplementary data 1

Genes (9): ATP5MC1, DNLZ, HAND2, RALGDS, RPP40, SEMA6D, SPEF1, USP10, YWHAZ
Column: 42003_2023_5676_MOESM4_ESM.xlsx-Fig_2h_and_2i-Unnamed_131
Caption: Numerical source data for all charts and graphs can be found in Supplementary Data **1**  Supplementary data 1

Genes (8): CBX1, CNTROB, GTF3C4, MYT1, NGDN, PCNT, SDC1, UGT1A4
Column: 42003_2023_5676_MOESM4_ESM.xlsx-Fig_2h_and_2i-Unnamed_132
Caption: Numerical source data for all charts and graphs can be found in Supplementary Data **1**  Supplementary data 1

Genes (8): ATP6V1G1, CEP152, CEP43, PRSS55, PSME1, PYM1, TOR2A, UTP14A
Column: 42003_2023_5676_MOESM4_ESM.xlsx-Fig_2h_and_2i-Unnamed_133
Caption: Numerical source data for all charts and graphs can be found in Supplementary Data **1**  Supplementary data 1

Genes (8): C2CD3, CCP110, EBF3, GTPBP8, HMGA1, PEF1, TIMM9, UGGT2
Column: 42003_2023_5676_MOESM4_ESM.xlsx-Fig_2h_and_2i-Unnamed_134
Caption: Numerical source data for all charts and graphs can be found in Supplementary Data **1**  Supplementary data 1

Genes (8): AK4, BRSK2, HNRNPR, KIF24, LARS2, METTL14, SARDH, TUBA1B
Column: 42003_2023_5676_MOESM4_ESM.xlsx-Fig_2h_and_2i-Unnamed_135
Caption: Numerical source data for all charts and graphs can be found in Supplementary Data **1**  Supplementary data 1

Genes (8): CHCHD2, EIF2S2, MUC20, NME2, RALGDS, RPP40, UNC119, UVSSA
Column: 42003_2023_5676_MOESM4_ESM.xlsx-Fig_2h_and_2i-Unnamed_136
Caption: Numerical source data for all charts and graphs can be found in Supplementary Data **1**  Supplementary data 1

Genes (8): ATP5MC1, C19orf12, CNTROB, FBLIM1, PIDD1, UGT1A4, UPF3A, YWHAZ
Column: 42003_2023_5676_MOESM4_ESM.xlsx-Fig_2h_and_2i-Unnamed_137
Caption: Numerical source data for all charts and graphs can be found in Supplementary Data **1**  Supplementary data 1

Genes (8): ATP6V1G1, CBX1, CEP152, MRPL47, NGDN, SDHD, TFAP2B, TUBB
Column: 42003_2023_5676_MOESM4_ESM.xlsx-Fig_2h_and_2i-Unnamed_138
Caption: Numerical source data for all charts and graphs can be found in Supplementary Data **1**  Supplementary data 1

Genes (8): BRD2, CCP110, CEP97, DPPA2, IRS2, ISCA1, PYM1, UTP14A
Column: 42003_2023_5676_MOESM4_ESM.xlsx-Fig_2h_and_2i-Unnamed_139
Caption: Numerical source data for all charts and graphs can be found in Supplementary Data **1**  Supplementary data 1

Genes (8): BRSK2, CEP68, CEP83, HMGA1, LYRM4, OFD1, TIMM9, UGGT2
Column: 42003_2023_5676_MOESM4_ESM.xlsx-Fig_2h_and_2i-Unnamed_140
Caption: Numerical source data for all charts and graphs can be found in Supplementary Data **1**  Supplementary data 1

Genes (8): AK4, KIF24, KSR1, LARS2, PIWIL2, SLC25A10, UVSSA, ZNF425
Column: 42003_2023_5676_MOESM4_ESM.xlsx-Fig_2h_and_2i-Unnamed_141
Caption: Numerical source data for all charts and graphs can be found in Supplementary Data **1**  Supplementary data 1

Genes (8): C19orf12, CEP44, CHCHD2, ENTPD4, MUC20, RPP40, SPEF1, TWF1
Column: 42003_2023_5676_MOESM4_ESM.xlsx-Fig_2h_and_2i-Unnamed_142
Caption: Numerical source data for all charts and graphs can be found in Supplementary Data **1**  Supplementary data 1

Genes (8): CNTROB, FBLIM1, LDB1, QSOX2, SDC1, TFAP2B, USP10, YWHAZ
Column: 42003_2023_5676_MOESM4_ESM.xlsx-Fig_2h_and_2i-Unnamed_143
Caption: Numerical source data for all charts and graphs can be found in Supplementary Data **1**  Supplementary data 1

Genes (7): BRD2, CEP152, CSGALNACT1, HAND2, MRPL47, NGDN, PSME1
Column: 42003_2023_5676_MOESM4_ESM.xlsx-Fig_2h_and_2i-Unnamed_144
Caption: Numerical source data for all charts and graphs can be found in Supplementary Data **1**  Supplementary data 1

Genes (7): CCP110, CEP83, DPPA2, GTPBP8, PCNT, PDCD6IP, PYM1
Column: 42003_2023_5676_MOESM4_ESM.xlsx-Fig_2h_and_2i-Unnamed_145
Caption: Numerical source data for all charts and graphs can be found in Supplementary Data **1**  Supplementary data 1

Genes (7): BRSK2, CEP43, HMGA1, KSR1, LYRM4, METTL14, NEK1
Column: 42003_2023_5676_MOESM4_ESM.xlsx-Fig_2h_and_2i-Unnamed_146
Caption: Numerical source data for all charts and graphs can be found in Supplementary Data **1**  Supplementary data 1

Genes (7): CEP44, CRADD, EBF3, LARS2, SLC25A10, TRMT61A, UVSSA
Column: 42003_2023_5676_MOESM4_ESM.xlsx-Fig_2h_and_2i-Unnamed_147
Caption: Numerical source data for all charts and graphs can be found in Supplementary Data **1**  Supplementary data 1

Genes (7): C19orf12, EEF1B2, LDB1, SARDH, SCAPER, TWF1, VEZT
Column: 42003_2023_5676_MOESM4_ESM.xlsx-Fig_2h_and_2i-Unnamed_148
Caption: Numerical source data for all charts and graphs can be found in Supplementary Data **1**  Supplementary data 1

Genes (7): CSGALNACT1, CTDNEP1, MUC20, NME2, RALGDS, TFAP2B, USP10
Column: 42003_2023_5676_MOESM4_ESM.xlsx-Fig_2h_and_2i-Unnamed_149
Caption: Numerical source data for all charts and graphs can be found in Supplementary Data **1**  Supplementary data 1

Genes (6): ATP5MC1, BRD2, ERC1, FBLIM1, PDCD6IP, UGT1A4
Column: 42003_2023_5676_MOESM4_ESM.xlsx-Fig_2h_and_2i-Unnamed_150
Caption: Numerical source data for all charts and graphs can be found in Supplementary Data **1**  Supplementary data 1

Genes (6): ATP6V1G1, CBX1, CEP83, MRPL47, MYO9B, PIGP
Column: 42003_2023_5676_MOESM4_ESM.xlsx-Fig_2h_and_2i-Unnamed_151
Caption: Numerical source data for all charts and graphs can be found in Supplementary Data **1**  Supplementary data 1

Genes (6): DPPA2, IRS2, KSR1, NEK1, TAF15, UTP14A
Column: 42003_2023_5676_MOESM4_ESM.xlsx-Fig_2h_and_2i-Unnamed_152
Caption: Numerical source data for all charts and graphs can be found in Supplementary Data **1**  Supplementary data 1

Genes (6): CRADD, LYRM4, MPHOSPH9, TIMM9, UGGT2, WWC2
Column: 42003_2023_5676_MOESM4_ESM.xlsx-Fig_2h_and_2i-Unnamed_153
Caption: Numerical source data for all charts and graphs can be found in Supplementary Data **1**  Supplementary data 1

Genes (6): AK4, CEP44, KIF24, PEX12, RPL26L1, SCAPER
Column: 42003_2023_5676_MOESM4_ESM.xlsx-Fig_2h_and_2i-Unnamed_154
Caption: Numerical source data for all charts and graphs can be found in Supplementary Data **1**  Supplementary data 1

Genes (6): CHCHD2, CTDNEP1, FURIN, LDB1, RPP40, SLC25A10
Column: 42003_2023_5676_MOESM4_ESM.xlsx-Fig_2h_and_2i-Unnamed_155
Caption: Numerical source data for all charts and graphs can be found in Supplementary Data **1**  Supplementary data 1

Genes (5): CNTROB, CSGALNACT1, ERC1, TWF1, YWHAZ
Column: 42003_2023_5676_MOESM4_ESM.xlsx-Fig_2h_and_2i-Unnamed_156
Caption: Numerical source data for all charts and graphs can be found in Supplementary Data **1**  Supplementary data 1

Genes (5): CEP152, MYO9B, NGDN, PDCD6IP, USP10
Column: 42003_2023_5676_MOESM4_ESM.xlsx-Fig_2h_and_2i-Unnamed_157
Caption: Numerical source data for all charts and graphs can be found in Supplementary Data **1**  Supplementary data 1

Genes (90): ACTB, ADM, AGT, AKT1, ALDH3A2, B2M, BCL2A1, BCL2L1, BIRC2, BIRC3, C3, CCL11, CCL2, CCL22, CCL5, CCND1, CCR5, CD28, CD40, CD69, CD80, CD83, CDKN1A, CFB, CSF1, CSF2, CSF2RB, CSF3, CXCL1, CXCL10, CXCL2, CXCL8, CXCL9, EGFR, EGR2, F3, F8, FAS, FASLG, GADD45B, GAPDH, HPRT1, ICAM1, IFNB1, IFNG, IL12B, IL15, IL1A, IL1B, IL1R2, IL1RN, IL2, IL2RA, IL4, IL6, INS, IRF1, LTA, LTB, MAP2K6, MMP9, MYC, MYD88, NCOA3, NFKB1, NFKB2, NFKBIA, NQO1, NR4A2, PDGFB, PLAU, PTGS2, REL, RELA, RELB, RPLP0, SELE, SELP, SNAP25, SOD2, STAT1, STAT3, STAT5B, TNF, TNFRSF1B, TNFSF10, TP53, TRAF2, VCAM1, XIAP
Column: 42003_2023_5676_MOESM4_ESM.xlsx-Fig_S2-Unnamed_1
Caption: Numerical source data for all charts and graphs can be found in Supplementary Data **1**  Supplementary data 1

Paper: PMC10724242 (part 2 of 2)
